Paper: PMC5356633
Gene lists read by software from the paper's tables and supplementary files (Rummagene). Names were converted to human gene symbols, whatever the organism studied; row order is not kept.

Column: oncotarget-07-83893.nxml--Gene
Caption: previously described [2]. The primer sequences in the reaction used were listed in Table **1**  Mouse primer pairs used in real-time PCRGAPDHreverseERαERβGPERTFF1BRCA1CAV1ENPP2
Genes (6): BRCA1, GPER1, CAV1, ENPP2, GAPDH, TFF1
